Paper: PMC7372548
Source: Rummagene, which extracts columns of genes from supplementary tables. Genes are given as human symbols even where the study used another organism, and not in the table's order.

Column: supplementary_material_130519_ddz269.docx-0-Gene
Caption: below 0.05 and a further five with FDR-adjusted P-value below 0.05 (Fig. 1A and **Supplementary Table S3**)  Click here for additional data file
Genes (7): JMJD1C, PRMT6, NR2F2, GCKR, SHBG, SLCO1B1, ZBTB10
